Paper: PMC11324301
Gene lists read by software from the paper's tables and supplementary files (Rummagene). Names were converted to human gene symbols, whatever the organism studied; row order is not kept.

Column: jci-134-173835-s068.xlsx-Figure_S8A-MMP1
Genes (175): SEC61B, PTGS1, SLC16A3, ACSL1, GK, TDO2, COL3A1, GPM6B, UQCC2, FTH1, CA12, TNFAIP6, RAI14, RUNX2, CALU, RAMP1, MGST1, COL5A1, UBE2L6, DPP4, COXFA4L3, SGK1, TFRC, CTSB, PDCD5, NDRG1, FAM20C, PSME2, MMP14, IL32, CTHRC1, TYMP, CBX3, ATP6V0B, GLIS3, NAMPT, CYBA, RPL28, AP2S1, RABAC1, CAV1, COL1A1, COTL1, GLIPR1, GBP1, SPATS2L, PRELID1, TMEM132A, STEAP1, RCN1, CLIC4, PTHLH, RGCC, BGN, WIPI1, TSPAN9, RCN3, IL11, FAP, SGCB, RAB13, PPIB, HLA-A, LDHA, NICOL1, TWIST1, NRP2, ATOX1, NNMT, LY6E, CFB, KDELR2, COL6A1, TFPI2, CRABP2, LMAN1, SURF4, RARRES2, ASS1, PLAU, PHLDA2, MFAP2, COL7A1, IGFBP2, MIF, AEBP1, STEAP2, TMEM208, AKR1B1, SAT1, IER3, ADAMTS2, SPARC, REEP5, ACSL4, WNT2, MT2A, CHI3L2, S100A10, PKM, PLAUR, LAP3, FTL, PDPN, PTGES, HAPLN3, ADAM12, B2M, GAPDH, THBS2, TKT, SOD2, MAP4K4, TNFRSF12A, SLC39A14, RAB31, CCN4, PRRX1, ITGA5, RGS3, SPON2, TSPAN5, ANXA5, ISG20, COL8A1, CHI3L1, MMP2, TSPO, PDLIM4, PERP, GLRX, IGFBP4, SNX10, COL1A2, NDUFV2, TPM4, GOLM1, CXCL3, EGFL6, PLOD2, CTSK, TNFRSF11B, GSTO1, ENO1, ANKRD28, CD82, MME, SPHK1, GAS1, SERPINH1, NINJ1, MMP3, PPP1R14B, RASD1, PFKFB3, ISG15, EPSTI1, INHBA, TPI1, COL6A3, FAM20A, ANGPTL2, RCAN1, BMP1, LGALS1, FGF7, PCOLCE, CSF3, OSTC, THY1, SULF2, P4HB, S100A11, CXCL5, PSMB9

Column: jci-134-173835-s068.xlsx-Figure_S8B-GBP1
Genes (46): SERPINB9, GCH1, UPP1, BTG1, ISG15, PILRA, THBS1, SNX10, PNRC1, CDC42EP2, IL1B, CD44, GLIPR2, MT2A, FTH1, IL1RN, S100A11, EMP3, TYMP, CD300E, FCER1G, PLAUR, VCAN, CARD16, LILRB2, LDHA, OLR1, G0S2, ANXA5, TIMP1, VIM, EREG, KYNU, EHD1, CLEC4E, S100A10, NFKBIA, SERPINA1, FLNA, SLC11A1, SOD2, GAPDH, BCL2A1, WARS1, GK, RILPL2
